Paper: PMC8117656
Source: Rummagene, which extracts columns of genes from supplementary tables. Genes are given as human symbols even where the study used another organism, and not in the table's order.

Column: 12872_2021_Article_2001.nxml--Gene
Caption: after adjustment in different chips and different sample locations by COMBAT [see Additional file **2**]  Association analysis for CVD outcomes with genome-wide significant CpGs identified in the discovery set (FDR < 0.005)SE–SPON1PACS1UACACCDC50CYP8B1HSD17B11
Genes (6): CCDC50, CYP8B1, HSD17B11, PACS1, SPON1, UACA

Column: 12872_2021_2001_MOESM2_ESM.docx-1-SYMBOL
Caption: ethnicity (han or non-han), current smoking status, and current alcohol intake at baseline. Then, 1**2**  Additional file 2: Appendix 1–3. Appendix 1. Significantly functions categories in Gene Ontology (GO) enrichment analysis in discovery set. Appendix 2. Significant Differentially Methylated Regions (DMRs) with annotated genes by hump-hunting method in the discovery group. Appendix 3. Significant Differentially Methylated Regions (DMRs) with annotated genes by Probe Lasso method in the discovery group
Genes (17): ADPRHL1, CCHCR1, CCKBR, COX19, CPVL, DUSP22, GHR, GLO1, GPR26, GRM6, PNMA1, PRDM9, SLC12A7, SLC2A4, SLC49A3, SPATS2L, ZNF649

Column: 12872_2021_2001_MOESM2_ESM.docx-2-geneSymbol
Genes (88): ACSF3, AGAP1, AHRR, ANKLE2, AP2B1, ATAT1, ATXN1, B3GALT4, B4GALNT4, BAG6, BMP7, CDC23, CDK6, COL11A2, CRABP1, CSGALNACT1, CTTN, CYGB, DDR1, DIP2C, DLX5, DUSP6, EDNRB, ERICH1, EXOC6, FAM53B, FLT4, FXYD1, GNA12, GRB2, GRHL3, HLA-E, HOXA2, HSD17B8, ILF3, ITPRIP, KIFC3, LCK, LDLRAD4, LRRC32, LY6G5C, LYRM4, MACROD1, MAD1L1, MCF2L, MDC1, MFAP4, MGRN1, MPIG6B, MPZL2, NCBP3, NDUFS6, NGDN, NKX3-2, NOTCH4, OBSCN, PC, PCGF3, POPDC3, PPP1R10, PRKCZ, PRRC2A, QKI, RASGRP3, RGL2, RGS12, RNF39, RPH3AL, S1PR1, SHC1, STAB1, STEAP4, STK31, TAGLN3, TAP2, TCERG1L, TEKT1, TM4SF19, TNXB, TRIM26, TRIM31, TRIM39, VKORC1L1, VPS52, ZBTB12, ZMIZ1, ZNF778, ZSCAN31
